Paper: PMC10313166
Gene lists read by software from the paper's tables and supplementary files (Rummagene). Names were converted to human gene symbols, whatever the organism studied; row order is not kept.

Column: sciadv.adg3736_sm.pdf-0-Anti-Human-Antibodies
Caption: Figs. S1 to S4Table S1  Click here for additional data file
Genes (9): CD33 CD68 CD14 FUT4 PTPRC NT5E MRC1 ENTPD1 IL6R
